Paper: PMC8261504 (part 162 of 183)
Source: Rummagene, which extracts columns of genes from supplementary tables. Genes are given as human symbols even where the study used another organism, and not in the table's order.

Column: ADVS-8-2101458-s006.xlsx-S_Table_8_1_TCGA-Unnamed_432
Caption: Supporting Table 8.1  Click here for additional data file
Genes (206): AARS1, AASDH, ACAA1, ACSL5, ADAMDEC1, ADGRF5, AHCYL1, ALDH3B1, ALDH6A1, ALOX5, ANGPTL4, ANKRD39, ANXA3, APC, AQP3, ASNS, ASRGL1, ATF4, ATP13A3, ATP23, ATP2B1, ATP5PF, ATP6V0E1, ATXN7L3B, B3GNT5, BHLHE22, BHLHE40, BRAP, BRD3OS, BRIX1, BRWD1, C1GALT1C1, C1orf174, CASP8AP2, CATSPERZ, CAV1, CCDC77, CCNA1, CD200, CD46, CDC25A, CDC42BPA, CDK2, CHD4, CHMP1B, CHUK, CKS1B, CLDN12, CLNS1A, COMMD8, CORO7, CTNS, CTR9, CYP1B1, DDX6, DKK3, DOCK8, DPY19L2, DUSP2, DUSP5, DVL3, EHBP1, EIF4E2, ELOB, EMILIN3, ETF1, F10, FARSB, FASTKD1, FBLIM1, FBXL14, FGF5, FNTB, FOLR1, GPR171, H2AC1, HNRNPD, HTR3E, IFIH1, ITGB3, ITPR1, IVD, KIF18B, KLHDC2, KRT8, L3MBTL3, LACTB2, LGI3, LIN7C, LY75, MAB21L2, MAP4K1, MFAP5, MKRN1, MRGPRF, MRPL9, MST1, MYCBP, MYCBP2, MYOF, NCAPH2, NFIA, NID1, NOL7, NOS1, NPR3, NUCKS1, NUP43, OARD1, OAS2, OGDH, OR14K1, OR6B2, OXSR1, PARN, PCCB, PCDH18, PCGF2, PCOLCE, PDCD4, PHACTR2, PHB2, PKIA, PLXNA3, PNMA1, PNO1, PNPLA4, POP7, POU3F1, PPP1R16B, PRIM1, PRKCA, PRTN3, PTPRB, RASSF1, RBL2, REEP4, RFC2, RHOBTB3, RIPOR2, RNF121, RNF4, RPL22, RSPH1, RUVBL1, SCOC, SDC2, SEC24A, SFRP1, SGCB, SHC1, SHE, SLC15A1, SLC25A1, SLC2A11, SLC35A2, SLC35A3, SLMAP, SMAD3, SMAD7, SPAG1, SREK1, SS18L2, ST6GALNAC3, SYN1, SZRD1, TACC1, TASL, TCTA, TEKT4, TELO2, TGFB2, TGFBR2, TGS1, TIAM2, TLE5, TMED7, TMEM131, TMEM44, TPPP3, TRIM5, TTC27, TUBE1, TYSND1, UBE2E2, UBFD1, UBXN2B, UPP1, UQCRQ, USP21, VSTM1, VWA5A, WDR33, WDR4, WDR74, WDR86, WIPI1, WRN, YTHDF3, ZCCHC14, ZCCHC24, ZDHHC5, ZMAT3, ZNF276, ZNF641, ZNF740

Column: ADVS-8-2101458-s006.xlsx-S_Table_8_1_TCGA-Unnamed_433
Caption: Supporting Table 8.1  Click here for additional data file
Genes (204): AANAT, ABCA6, ABHD4, ABLIM3, ABTB2, ACOX3, ACSL1, ACSM3, AGRN, AKR1B1, ANGPTL5, ANKRD10, ANKRD28, AP4S1, API5, ATP2A2, ATP6V1E1, ATR, AXDND1, BAMBI, BCAS1, BKGD, BLNK, BRAP, BRD3, BTF3, CA11, CA3, CA9, CABLES2, CCND3, CDC25B, CDC42EP2, CDKN2C, CENPF, CEP162, CHRM3, CIAO2A, CKAP2, CLDN1, CLDN4, COBLL1, COIL, COL6A2, CPD, CPT2, CREB3L2, CREG1, CRELD2, CTSA, CYB5A, DCAF8, DDX39A, DEFB4A, DENND1A, DENND4C, DHRS3, DKK3, DLEU7, DNAJA4, DNAJC13, DNER, DPY19L1, DYNLL1, EDN1, EHHADH, EIF3G, ELOVL1, EPAS1, ESPN, EXOSC2, F2R, FAM111B, FBXO28, FER, FGFR2, FLT1, FMNL1, FTL, FUS, GALNT16, GBP3, GFPT2, GNAL, GPR65, GRAMD4, H2BC9, H4C4, HHLA2, HLA-DQA1, HMGN4, HMGN5, HNRNPL, HSDL2, HSPA4L, ICAM2, IDO1, IL24, IL3RA, INAVA, ING4, INPP1, KDM3A, KIAA0513, KLF7, KRT14, KRT23, LIMK2, LUZP1, LYN, MAP7D2, MDM2, METRN, MPI, MRPL35, MRPL57, MVD, NCF2, NCOR2, NDUFS6, NUMB, OAF, OCIAD2, OPHN1, OR2W3, OR52K1, OS9, PAQR4, PCLAF, PEX1, PEX2, PHF10, PLA2G4C, PLBD2, PLRG1, PPID, PPP3CA, PRKACB, PRKDC, PSME2, PSRC1, PTPRE, PXDC1, RAD54L, RGS12, RGS2, RIC8A, RIPOR2, RND1, RPL3, RPS21, RPS6KA1, SAFB2, SDC3, SEL1L2, SERBP1, SERPINC1, SGO2, SH3BGR, SHISA4, SIK1, SKA1, SKP2, SLC25A1, SLC25A10, SLC60A1, SMARCA2, SNCA, SOX14, SOX21, SPRED2, SPRY4, SRXN1, STK11IP, STX8, SUCLA2, SUCO, SUDS3, SWAP70, SYBU, SYNGR2, TASP1, TIE1, TIGAR, TIMM44, TMEFF1, TPGS2, TRIM28, TRIM8, TROAP, TSEN15, TSPAN12, TSPYL2, TTC33, UBE2G1, UPF2, VPS52, VWA7, WSB1, YIPF6, ZCCHC14, ZFAND5, ZFP37, ZNF264

Column: ADVS-8-2101458-s006.xlsx-S_Table_8_1_TCGA-Unnamed_434
Caption: Supporting Table 8.1  Click here for additional data file
Genes (203): ACOX1, ADGRE1, ADGRF5, ADRA2A, AGER, AIMP1, ALAS1, ANGPTL6, ANKRD11, ANLN, APIP, ARID1A, ARNT, ARRDC3, ATRX, BACC1, BAG2, BIK, BIN1, BLTP3B, BMAL1, BOLA3, BST2, BTBD19, BTG1, CASZ1, CAV2, CAV3, CCL20, CCND1, CCT7, CD69, CD81, CDC25C, CDC45, CDCA3, CDCA7L, CHRNA5, CITED2, COL14A1, COMP, COPS4, CSRNP2, CSRNP3, CXXC1, DCLRE1C, DDX21, DHX9, DNAH3, DNAJC3, EEF1A1, EIF2AK2, EOLA1, EPHA2, EPS8L1, FBXL7, FCGR2A, FGFR1, FHIP2A, FKBP2, FMN1, FUBP1, GADD45GIP1, GLRX, GLUD2, GNA13, GPC3, H2BC12, H4C8, HEATR6, HJURP, HMGB3, HSPA4, IER2, IGFBP1, IL18, IL1RAPL2, INHBB, INVS, ISYNA1, KAT7, KCNN4, KIF11, KIF18A, KIF22, KRT16, KRT31, LAMB3, LCLAT1, LDLRAD3, LGALS2, LGR4, LIG3, LIN7A, LPCAT4, LTA4H, LY6G6C, MAP3K7CL, MAT2B, MCCC2, MCM2, MCM6, MDH2, MDN1, MED6, MEF2A, MPDU1, NDUFAF1, NDUFV2, NFIB, NIPSNAP2, NOLC1, NPY1R, OGA, OLFML2A, OR2T3, OR52I1, OSBP2, PAFAH1B1, PAPOLA, PARM1, PCLAF, PDGFRB, PEA15, PIK3CB, PIK3CD, PLPP1, POC1B, POGLUT3, POLR2A, PPL, PPP1R2, PPP5C, PROS1, PRPSAP1, PRRG4, PTBP3, PTPN13, PYY, RAB31, RAD21, RAI14, RARG, RBM41, RGS10, RHEBL1, RHOQ, RNF181, RPE65, RTL6, S100A14, SAP30L, SCEL, SDC4, SEC61A1, SEMA3A, SFXN3, SGMS2, SH3BGRL3, SIAE, SLC25A10, SLC25A11, SLC43A3, SLC7A11, SLITRK4, SMARCA2, SNCA, SOCS4, SOCS6, SPPL2A, SREK1, SSTR3, ST14, STARD13, SUGT1, SUPV3L1, TAF1D, TAFA2, TANGO2, TAP1, TBKBP1, TCIRG1, TFPI2, THBD, TLK1, TMEM163, TMEM170B, TMOD2, TMTC2, TMTC4, TNC, TNFRSF10D, TTC33, TTC39C, UBE2G2, UBE2H, UHRF1, UQCRB, UTP14A, WDR75, ZBTB42, ZNF362, ZSCAN12

Column: ADVS-8-2101458-s006.xlsx-S_Table_8_1_TCGA-Unnamed_435
Caption: Supporting Table 8.1  Click here for additional data file
Genes (198): ABCA8, ACOX3, ACTB, ACTR1A, ADAM8, ADAMTS5, ADCY10, AHNAK, AKR1B10, ALDH16A1, ALG13, ANGPTL7, ANO6, ARNT, ARPP19, ATP6V1E1, ATP8A1, B2M, BLID, BSG, C1QL4, C1R, C3, CAPZA1, CBX1, CD226, CDC27, CDC40, CEMIP, CLINT1, COTL1, COX10, CPT1A, CSN3, CTSC, DCAF10, DDX4, DEDD, DHRS7B, DHX15, DNAJC17, DVL3, DYNC2H1, DYNLRB2, EGLN3, EIF5A2, ELOF1, ELOVL2, ENAH, ENDOD1, EOGT, ESF1, ESM1, ESR1, FBXL15, FKBP9, FRRS1, GALNT3, GCH1, GMDS, GRINA, GRK2, GSKIP, H2BC12, HAGH, HBP1, HHAT, HHEX, HIBADH, HLA-DOA, HLA-DPA1, HMGB2, HNRNPA1, HOXD8, HSD17B11, HSP90AA1, IARS1, IFIT1, IGSF21, IMPA1, IRX5, JAM3, KIF4A, KLHL21, LAMA2, LAPTM4B, LETM2, MAP1A, MAST3, MDFIC, MED17, MEF2C, MRPS16, MSH5, MT1G, MTIF2, MTOR, MTSS1, MYL7, MYNN, NAMPT, NCK2, NECTIN2, NFE2L2, NME1, NNAT, NOP58, NOSTRIN, NUDT11, OR10R2, OR51D1, OSBPL6, OSTM1, P4HA1, PAH, PDCD4, PDGFC, PDLIM7, PDPN, PFN2, PGAP3, PGD, PHLDA1, PI15, PKIG, PLCH1, PLP2, PLPP2, PNRC1, POLR1E, POU4F2, PPDPF, PPIC, PPP1R2, PRELP, PRKACB, PRKCD, PRPF40A, PSMF1, PTBP3, PTK2, QSOX1, RAD51D, RAP2B, RERG, ROCK2, RP9, RRAGD, SACK1F, SAFB, SCAMP3, SEMA3A, SERPINE2, SH2B1, SH3BGR, SH3YL1, SIPA1L1, SKIL, SLAMF8, SLC6A8, SLIRP, SLIT1, SNCG, SOD3, SORT1, SPOCD1, SPON2, SRPX, SRSF11, STAT2, STAT5A, STIP1, STK35, TAF4, TATDN1, TCEA3, TEF, TIMM8A, TLX2, TM4SF1, TMEFF1, TMEM126A, TMEM174, TMEM41B, TOMM5, TPMT, TRAM2, TRAPPC4, UBE2H, UBXN1, USP1, USP13, VTA1, WWC1, XPO1, ZBTB25, ZNF561, ZNF721

Column: ADVS-8-2101458-s006.xlsx-S_Table_8_1_TCGA-Unnamed_436
Caption: Supporting Table 8.1  Click here for additional data file
Genes (203): ABCA6, ABCB7, ACBD3, ACTC1, AKAP13, ALKBH6, ANKRD46, APEX1, APOD, AREG, ARHGAP12, ATAD2, ATP13A2, ATP6V0A1, ATPAF2, BARX1, BCAP31, BCL2L11, C5orf47, CALCRL, CALM1, CAPZA2, CAVIN3, CBX3, CCNB1IP1, CCND1, CD70, CDH13, CDKN2B, CEND1, CHD4, CHTOP, CIAO1, CKS2, CLEC4E, CMSS1, CNBP, CNGA3, COX16, CPNE3, CRABP2, CTAGE9, CXCR4, CYP26A1, DAB1, DCUN1D5, DDX11, DGCR6, DIPK1A, DLAT, DNAJA4, DNAJC10, DRAM2, EIF2AK3, EIF3K, EML3, EMP1, EPB41L2, EPCIP, ERMAP, ESYT1, FAIM2, FAM135A, FANCF, FERRY3, FHL1, FOSL1, FOSL2, FUNDC2, GDAP1, GJB3, GLI1, GPER1, GRM4, GRPEL2, GSK3A, GTF2IRD1, H2AC25, H3C3, HADHB, HDGF, HMGB3, HMOX1, HOXA10, HOXB3, HPCAL4, IFNAR1, IGLON5, INSIG1, IRAK3, IRF5, KCNQ1, KIRREL3, KLHL41, LBP, LURAP1L, MAGT1, MAOB, MAPK1, MCFD2, MCM6, MEFV, MERTK, METTL3, MGLL, MIER1, MMP1, MOB4, MRM3, MRPL19, MS4A6A, MSRB2, MST1R, MYH11, MYO1B, MYO5A, NAP1L3, NBR1, NDC80, NDUFA11, NKTR, NLGN4X, NLRP3, NR1H3, OR2T29, OR52A5, PAPPA2, PCCA, PCLAF, PEX19, PGAP4, PHACTR2, PLA2G2F, PLAU, PLEKHS1, PLIN2, PLPP3, POLR1C, PPIP5K2, PRC1, PREX1, PRNP, PRPF40A, PRR5-ARHGAP8, PTPRZ1, PUM2, RASSF2, RBBP9, RBCK1, REC8, RHBG, RHOA, RPL37A, RPS15, RPS16, S100A7, SCARA5, SCARB1, SCN5A, SEMA3B, SEMA3F, SENP2, SERPINE1, SIMC1, SKA2, SKAP2, SLC25A11, SLC2A3, SLC31A2, SLC44A1, SLC4A1AP, SLC6A17, SMURF2, SORBS1, SPAG16, SPTLC1, SRP19, SSBP4, SULT1C2, TCAF1, TCF3, TCP10L, THUMPD2, TMEM216, TMPRSS4, TNFRSF10B, TNNT1, TP53BP2, TRMT5, TRPM1, TSKU, TSSK3, TUBGCP3, TXNDC12, UBE2L3, UBR4, VPS54, WWTR1, ZFPM2, ZNF32, ZNF654, ZNF697, ZNF784

Column: ADVS-8-2101458-s006.xlsx-S_Table_8_1_TCGA-Unnamed_437
Caption: Supporting Table 8.1  Click here for additional data file
Genes (201): ABCB11, ABHD4, ACAA2, ACLY, AGT, AKR1C1, ANLN, AQP9, AREL1, ARFGAP2, ARHGEF28, ARID5B, ARL10, ARTN, ATF2, ATOX1, B9D1, BBLN, BEX1, BEX3, BRCA2, BRWD1, BTG3, C9orf40, CC2D1A, CCL2, CCL4, CDT1, CEPT1, CGB7, CHI3L1, CHRDL1, CNN3, COL1A1, CPAP, CRTAP, CTCF, DAP, DDAH2, DDIT4, DGCR8, DIAPH3, DNAJC10, DOCK7, DRG1, DZIP1L, ECI1, EFHD2, EZH2, F2R, FBXL6, FEZ1, FKBP1A, FKBP2, FNTA, FOXO3, FOXP1, G3BP2, GCLC, GFPT2, GGT5, GIGYF2, GJB2, GNG11, GOLPH3, GOSR1, GOSR2, GPD2, GPX8, GTF2E1, H3C1, HEATR5A, HMCN1, HSD17B11, HTATSF1, ID2, IFFO1, IFI44, IFIT1, IL24, INHBE, INPP1, INSIG2, IRF9, ITGB1, JSRP1, KHSRP, KIF1C, KIF23, KLF12, KLRC4-KLRK1, KRT15, KRT33B, L3MBTL2, LALBA, LAMC3, LHFPL2, LMCD1, MALT1, MAN2B1, MANEA, MAP1LC3A, MAP3K1, MAP3K14, MATN2, MAU2, MCM4, MDH1, MIMS2, MOCS2, MRPL35, MTPAP, MYL6B, MYPOP, NAE1, NANOS1, NCAPD2, NIPSNAP2, NR2F1, NUP35, OR51B6, OR6V1, PAFAH1B3, PANK2, PDIA6, PEX7, PHLDA2, PLD2, PLIN1, PNRC2, POLD4, POLDIP2, POLR1B, POMK, POP5, PPFIA4, PRRC2C, PRRX2, PSMD11, RAB3A, RAB3D, RAB7A, RAD1, RFLNA, RGP1, RHBDD1, RIPOR3, ROR1, RSPO4, SC5D, SCAF11, SCAF8, SEC63, SEMA3C, SERPINA12, SESN1, SGMS2, SH3GLB1, SHLD2, SLC22A23, SLC25A4, SLC28A2, SMAGP, SOSTDC1, SOX9, SPDEF, SPIB, SPOP, STK40, STX18, SUPT16H, SYF2, SYT11, SYT7, TAF5, TBCE, TBXA2R, TCEANC2, TEAD1, TGFA, THUMPD3, TMEM130, TMEM165, TMPO, TRIB1, TRPM7, TTC22, TUBG1, UBE2E3, UBE2N, UBE2W, VEGFC, VPREB3, WNT7A, ZBTB12, ZNF134, ZNF207, ZNF655, ZNF74, ZNF804A, ZNRF4

Column: ADVS-8-2101458-s006.xlsx-S_Table_8_1_TCGA-Unnamed_438
Caption: Supporting Table 8.1  Click here for additional data file
Genes (199): ABHD14B, ABT1, ACAA1, ACAD8, ACOT13, ADAMTS15, ALPL, ARHGAP12, ARL4D, ARMC9, ATF2, ATP5MK, AZU1, B4GALT6, BATF3, BDNF, BET1L, BHLHE40, BICD2, BIN2, BMI1, BMP2K, BUB1, C1orf74, C2CD4C, CABCOCO1, CCDC127, CD151, CD38, CDC25A, CDK1, CKB, CLDN12, CLIP3, COPS8, COPZ1, COTL1, CPXM1, CREB3L4, CSGALNACT2, CSRP1, CYP26B1, DCAF1, DCHS1, DCK, DLGAP5, DNAJC9, DRAM1, DSE, DST, DUSP2, DZIP1, ECT2, EEF1AKMT3, EFNA4, EFTUD2, EGFL6, EHBP1L1, EIF5, EPHB4, FANCG, FBXL7, FLNA, FOXO1, GABARAP, GALM, GNG11, GOLGA4, GPR37, GRK3, H1-4, H3C4, HAS2, HEXIM1, HMGCS1, HMX2, HNRNPC, HNRNPL, HPRT1, HSD17B12, HSF2, HSPA9, ID3, IFIT1, IFIT2, IGDCC4, IGF1R, IGF2BP2, IL11RA, INPP4B, INSIG1, ISG20L2, KAT7, KCNA1, KLF7, KLK10, KLRC3, KLRK1, KRT12, KRT32, KRT83, LACTB2, LAMP1, LDLRAD3, LIN7B, LPCAT2, LRRC10B, LYZL4, MAP3K2, MAP3K3, MAPRE1, MATCAP2, MCL1, MCM4, MCM8, MEGF9, MLH3, MTPAP, NAGPA, NCOA1, NCOA6, NR4A1, NRIP1, NUDT4, NUS1, OAS1, OGFRL1, OR2A12, OR51M1, OSBPL10, PADI4, PARP14, PBX3, PCDHAC2, PCYT1A, PDE6D, PDS5A, PDZK1, PIGR, PLS3, POLRMT, POU4F3, PPP3CB, PRPF6, PSMD3, PSME1, RANBP9, RASAL2, RBM25, RBM8A, RIMOC1, RNF103, RNF32, RNF4, RPS21, RRP1B, S100P, SAMD9, SCAPER, SCTR, SEMA3D, SLC31A2, SLC35G3, SLC6A8, SNAI3, SORCS1, SPMIP6, SRGN, STK40, SYCP2, TADA2B, TAL1, TANK, TBC1D2, TBC1D4, TCEAL8, TIMMDC1, TLR2, TMEM200B, TMPRSS15, TOM1L2, TTC4, TUBB2A, TUT7, TXNRD2, UBE2V2, ULK1, UNC45A, UPP1, USP10, VCP, WNK4, WNT3, ZDHHC13, ZDHHC17, ZEB2, ZFP91, ZNF10, ZNF704

Column: ADVS-8-2101458-s006.xlsx-S_Table_8_1_TCGA-Unnamed_439
Caption: Supporting Table 8.1  Click here for additional data file
Genes (201): AATF, ACACB, ACP5, ADCK2, AHCYL2, AHR, ALAD, AMBP, AMPD1, APBB1IP, APCDD1, APEX1, APLN, ARHGEF6, ARMCX6, ATP5F1E, AUTS2, BCKDHA, BCL11A, BICRAL, BMP10, BNC1, BRD3, BTG2, C12orf43, C3orf52, CADM1, CALM1, CCR5, CD226, CD276, CEACAM3, CENPF, CHDH, CHML, CHST8, CIITA, CKS2, CLP1, COA7, CORO1A, CSF2RA, CX3CL1, DAG1, DCBLD1, DERA, DGAT1, DGKE, DHRS7, DMPK, DNAH12, DNAJA1, DNAJC22, DPY30, DTHD1, DUOXA1, EEF1A1, EFNB3, ELN, EMILIN2, EPHA7, EPHX3, ERAP1, FAM219B, FASTKD2, FBP1, FECH, FHL3, FHOD1, FMNL3, FOS, G3BP2, GAB2, GIN1, GOLGA4, H2BC11, H3C3, H4C8, HAT1, HMGB1, HNF4A, HSD17B11, HTATIP2, IFITM1, IFT81, IGFBP2, IGSF3, IKZF5, ITK, JMJD8, JUND, KCND3, KCNH3, KDM5B, KLHL21, KLHL31, KLRC2, KRT80, LARP1B, LCN2, LMNA, LPAR2, LRATD2, LSP1, LTV1, LYPLA1, MAP4, MAVS, MEA1, MIOS, MN1, MSH2, MTX2, MYO1C, NAGK, NDFIP2, NDUFB8, NDUFV3, NPIPB3, NR3C1, NR4A1, OR2A1, OR51Q1, PAK2, PANK4, PDHB, PDK4, PHB1, PHF14, PHF2, PIGP, PLXNA2, POLE3, POP4, PRPF4, PRSS35, PSMA4, PSMC5, PTGFR, PTGR1, RAPGEF1, RBM8A, RBMS3, RECQL4, RETSAT, RGS10, RPN1, RPRD1A, RSU1, SAAL1, SCPEP1, SDHAF4, SDHB, SECTM1, SEMA3E, SERPINB1, SERPINB9, SETD9, SH2D3A, SH3GLB2, SIPA1L3, SLC15A1, SLC25A29, SLC28A3, SLC2A1, SLC43A3, SLC49A4, SLC67A2, SMIM3, SOAT1, SOD1, SP6, SRGAP2C, SRM, SWAP70, TAX1BP3, TBC1D24, TEAD4, TEDC2, TENM1, TENT5A, THAP1, TMEM14C, TNFAIP3, TRABD, TSPAN2, TSPAN6, TYK2, UBASH3B, UBE3A, UBLCP1, UQCRC2, VEGFC, VIPR2, WDR74, WDR76, WEE1, WNT5B, XIRP1, ZC2HC1A, ZNF362

Column: ADVS-8-2101458-s006.xlsx-S_Table_8_1_TCGA-Unnamed_440
Caption: Supporting Table 8.1  Click here for additional data file
Genes (196): ABCC3, ABCG2, ACTC1, ACVR2B, ADAMTS12, ADAMTS5, ADCY7, AGPS, AIDA, AKAP14, AMIGO1, ARHGAP12, ATP5PO, BCDIN3D, BCL2L11, BLTP1, BMP15, BRWD1, CBFB, CCDC77, CCDC85B, CCK, CCM2, CDC23, CDC6, CDK1, CEBPB, CHEK2, CHST3, CIBAR1, CKS2, CLIC5, CNTN2, CPEB4, CREM, CSNK1E, CYP2B6, CYP7B1, DDX21, DGAT1, DIMT1, DPH2, DTX2, DUSP6, DYSF, ERBB3, ERBB4, EXOG, FAM114A1, FAM171A1, FERMT1, FOXF2, FOXO4, FYN, GK3, GM2A, GMFB, GPR183, GPRC6A, GPT2, H3C6, HADHB, HAS3, HEATR5A, HESX1, HK1, HLA-B, HOXA9, ID1, IFRD1, IFT70A, INSIG1, IRF8, IRX4, ISG20, KIF2A, KLC4, KLRC1, KRT84, LDLRAD3, LPCAT3, LPL, LRRC56, MAK16, MAT1A, MCMBP, METTL8, MIB1, MLH1, MNDA, MR1, MS4A2, MSI2, MT1X, NCOA6, NDRG4, NDUFA9, NFYB, NIBAN1, NKX1-2, NME1, NPTX2, NRP1, NTHL1, NUP107, OAS2, ODC1, OR51I1, OTOS, PA2G4, PAPOLG, PAX5, PDCD5, PER3, PFKFB3, PIR, PITPNA, PLLP, PLSCR1, PPP1R3A, PPP3CA, PPP3R1, PRKACB, PTGDR, PXN, QRFP, RAC2, RAP1GAP2, RASL11A, RBM10, RECQL, RNF13, RNF130, RTCA, RUNX1T1, S100A9, SAMD4A, SASS6, SCD, SEC62, SEMA3F, SFMBT1, SGK1, SGMS2, SLC25A3, SLC25A36, SLC4A3, SLC5A3, SLC6A1, SLC7A11, SLITRK5, SND1, SNRPB, SOCS3, SOX11, SPTBN2, SSNA1, STMN1, SWAP70, SYNGR2, SYT13, TACC3, TAF1, TAP1, TAS2R3, TEX9, THAP7, THBS3, TIMM10, TIPARP, TM6SF1, TMEM109, TMEM245, TOPBP1, TRAM2, TRIM36, TRIP13, TSPAN12, TSPAN7, TSPAN9, TTC1, TYMS, UBE2G1, UBQLN4, USP33, UST, VASP, VLDLR, WDR82, WRAP53, XPR1, ZEB2, ZMAT3, ZNF112, ZNF706, ZNF805

Column: ADVS-8-2101458-s006.xlsx-S_Table_8_1_TCGA-Unnamed_441
Caption: Supporting Table 8.1  Click here for additional data file
Genes (197): ABCA7, ADAMTS16, ADORA3, ALOX5AP, ALOXE3, AP1S2, APEX1, AREG, ARL4D, ART3, ASXL1, ATG16L1, ATP6V0A2, ATP6V1E1, B2M, BAMBI, BIK, BLM, BMP2, BNC1, BRCA1, BTG1, CALU, CANX, CD46, CDKN1B, CDS2, CHD1, CLTC, COA8, CRACDL, CSMD3, CSRP3, CSTPP1, CUL3, CYP2C8, DCBLD1, DDX18, DIAPH3, DICER1, DPY19L1, DSTN, DYRK2, ENTPD7, EPB41L4B, F13A1, FBL, FBXO39, FBXW2, FHL3, FIGNL2, GART, GGH, GLIPR1, GPM6A, GPRC5D, GTF3C1, H1-0, H3C11, HDAC10, HIBADH, HIVEP2, HS1BP3, HSD3B1, HSPA4, IFI35, IL1B, IL27RA, ILF3, ISG20, JARID2, JUP, KBTBD6, KIF4A, KRT71, LAGE3, LDHA, LGALS3BP, LGTN, LMNTD1, LSAMP, MAP3K8, MAPKAPK5, MED17, MFN1, MIF, MMAA, MMP2, MRC1, MRPL47, MS4A3, MSH4, MSRB1, MTHFD1, MTOR, MYB, NAMPT, NCOR1, NDUFB5, NDUFS8, NET1, NF1, NHLH1, NLGN2, NRXN1, NTNG1, OR1J1, OR51I2, OXA1L, PALM2AKAP2, PCGF5, PDE4A, PDLIM2, PDXP, PFKP, PHF5A, PIGS, PLEC, PLK3, PNPLA7, POM121, PPIC, PRDM2, PROSER1, PTPRK, PTX3, PXDN, PZP, QPCT, RAP1GAP, RBBP8, RBM18, RBM26, REV3L, REXO2, RND1, RNF38, RPL22L1, RPL29, RUNX1, S100A9, SAP30BP, SAR1A, SCN3B, SEC13, SEC24A, SEC24D, SEMA3G, SERINC3, SERPINB8, SETD7, SGK1, SHH, SKI, SKIC8, SLC23A1, SLC25A28, SLC26A7, SLC31A2, SLC34A2, SLC35E1, SLC35E4, SLC38A6, SLC67A1, SLITRK4, SNCAIP, SNX30, SOCS3, SOX11, SOX4, SPON1, SPTBN1, SRRT, ST6GALNAC5, STK17A, TAB1, TAF1A, TCEA3, TFPI, TGFBI, TMEM123, TMEM176B, TMX1, TNIP1, TRAM1L1, TRAPPC2L, TRIM58, TSPAN6, TSPO, TTC23, TWSG1, UBALD2, UCP2, USF3, VAV1, VRK1, ZDHHC3

Column: ADVS-8-2101458-s006.xlsx-S_Table_8_1_TCGA-Unnamed_442
Caption: Supporting Table 8.1  Click here for additional data file
Genes (198): ACVR1B, ADA, ADRB3, AFF4, AGFG1, ALOX5AP, ANKRD22, ANXA4, AP3S2, APOB, ARB2A, ARFGEF2, ATP1A1, ATP1B3, ATP6V0E2, AVPI1, B3GALNT2, BAG2, BAIAP2, BET1, BLM, BMP3, C1orf226, C1orf50, CCPG1, CD47, CDC14A, CDCA5, CDCA8, CDKN1B, CDR2L, CHD4, CHM, CHST7, CILP, CLCF1, CLNS1A, CRYBG2, CYCS, DDX4, DOK1, DPPA4, EBPL, EDNRA, EIF3L, EIF4A3, ELP3, EPHX3, EZH1, FAM13A, FARP1, FDXR, FGFR3, FHOD3, FLOT1, FOXO3, FRYL, FXYD7, G3BP1, GALNT5, GAN, GSPT1, GTF2B, GTF2IRD1, H3C8, HDAC9, HELZ, HIVEP3, HMGN3, HTATSF1, IFI27L2, IFT27, IGFBP2, IL10RA, IL15RA, IL27RA, IL6ST, INTS12, ITGA4, ITK, JRK, KIF19, KIF4A, KIZ, KLF10, KRT7, KRT73, LANCL2, LRRC58, LTAP1, LY86, LYPD3, MAF, MAGEB3, MBNL1, MDK, MEGF9, MET, MGP, MRPS23, MTMR1, MTPN, NCAPD3, NCOA7, NDUFA11, NDUFB2, NEDD1, NEUROG3, NID2, NOAZFP, NPHS2, NR1D2, ODAD4, OGFOD3, OR1B1, OR52D1, OSR2, PANK4, PAWR, PCCA, PCED1A, PCMTD1, PDHA1, PHF3, PLAGL1, PLCE1, PLPP2, PLPPR3, POLD2, PPP1R3C, PSMB1, PTPRU, RAG2, RBBP8, RGS4, RPGR, RPIA, RPS6KA2, RRAGA, RRM1, RTEL1, RUMY1, RYR3, SEMA4A, SEZ6L, SFPQ, SGTB, SHISA5, SLC1A3, SLC24A3, SLC39A4, SLC6A15, SLCO3A1, SMAD3, SNTB1, SNX1, SNX7, SORBS1, SOX9, SP1, SPOCK3, SRSF10, ST13, STEEP1, STK25, SULF1, SUN1, SURF4, SYDE1, TARDBP, TARS2, TBC1D15, TCN1, TDRP, TMEM167A, TMEM245, TMEM8B, TMF1, TMT1A, TNPO2, TRAF5, TRMT6, TSPAN8, TXNIP, UBLCP1, UNC5C, USP6NL, VCAM1, WBP2, XPOT, YPEL1, YWHAE, ZBTB48, ZFYVE28, ZNF410, ZNF423, ZNF623, ZSCAN29

Column: ADVS-8-2101458-s006.xlsx-S_Table_8_1_TCGA-Unnamed_443
Caption: Supporting Table 8.1  Click here for additional data file
Genes (195): ACKR3, ACO2, ACTB, ACTG1, ADCY7, AGTPBP1, AIDA, ANAPC5, ANKRD33B, ANXA1, APP, ARAP2, ARHGDIB, ARHGEF16, ASAH1, ATOH8, ATP5MC1, BARD1, BCAT2, BCL2L11, BMP4, BSDC1, BTG1, BUB1B, BUB3, CAPRIN1, CAPS, CBX1, CCDC106, CCDC126, CCDC83, CCDC88C, CCNF, CD1E, CD7, CDK2AP1, CEBPD, CHRM5, CHST13, CHTF18, CKAP5, CTF1, DCAF8, DEAF1, DENND2A, DHPS, DNASE1L3, DNMBP, DSTN, DYNLRB1, EFNA1, EIF2S3, EML3, ERG28, ERP44, EXOC5, FABP5, FBXO10, FBXO30, FERMT1, FKBP1A, FLRT1, FRY, FRYL, FZD10, GALNT18, GCDH, GDI2, GLS, GPCPD1, GRHL2, GRK2, H2AC17, H3C12, HBP1, HDAC5, HMMR, HSD17B3, HSF2, HSP90AB1, HSPE1, IFIT3, ITIH3, JUP, KCNQ1, KDM4D, KRT3, LEF1, LHFPL6, LLPH, LMNB1, LPCAT1, LUC7L2, MACF1, MAD2L1, MAPK1, MAPK8IP1, MASTL, MCM6, MDN1, MPI, MPPED1, MRPL52, MT2A, MTIF2, MTMR4, MX2, MYCN, MYRFL, NABP1, NAT10, NR2F1, NTN1, OR2C3, OR52H1, OXA1L, PAPOLA, PEX11A, PHTF2, PICALM, PIGV, PIP5K1B, PKD2, PLLP, PLPP3, POC1A, POLG, POLR3K, PPM1K, PPP2R3B, PRIM2, PRNP, PRRC2C, PSIP1, PTER, PUM1, RAB4B, RARS1, RBAK, RBBP8, RCC2, RECQL, RFXAP, RPS16, RPS6KA6, RRP7A, RXRA, SAXO4, SELENOP, SEMA4B, SGSM3, SHOC2, SIPA1L2, SLC2A4, SLC39A6, SLC5A6, SNX9, SOX6, SPAM1, SPOCK2, SRSF7, SSU72, ST18, SUCLG1, SV2A, SYT7, TAF10, TAPBP, TARS1, TAX1BP1, TESK1, TIPE1, TIPRL, TNRC18, TOPBP1, TPBG, TRPC5, TSC22D3, U2SURP, UBE4A, UBL5, UCK1, UFM1, UPP1, USP12, USP24, USP3, VAMP8, VHL, VPS26A, VPS35, WNK2, YARS2, ZEB2, ZNF423

Column: ADVS-8-2101458-s006.xlsx-S_Table_8_1_TCGA-Unnamed_444
Caption: Supporting Table 8.1  Click here for additional data file
Genes (190): AHR, ANKRD10, ANKRD46, ASCC2, ATE1, ATP13A5, AURKA, BCL2, BFAR, BLVRB, BMP5, C3orf52, CACNA1I, CAPN13, CBLB, CCDC34, CD44, CD70, CDC42BPA, CDH3, CDKN2D, CHMP1B, CNTN2, CPT1B, CRELD1, CSPP1, CTSB, DDHD2, DESI1, DNAJB1, DNAJC6, DPF3, DUT, EHBP1, EIF2AK2, EIF4ENIF1, ELMOD2, EMC8, ENC1, ERCC6L, ETFRF1, FAABTP, FMNL2, FZD5, GALNT2, GFRA1, GLCE, GMNN, GOLGA3, GOT1, GOT2, GPHA2, GPR87, GRK5, H1-2, H2BC5, H3C10, HES1, HLA-F, HNRNPAB, HOXA4, HRK, HSD17B12, ID1, IDH1, IFI6, IHH, IL4R, INPP1, INPP4B, IQCE, IRF1, IRF2BPL, ISOC1, ISOC2, ITM2B, KANK1, KIF5C, KYNU, LDB3, LHX2, MAN1A2, MASP2, MBP, ME1, MMP13, MRPL19, MYO3A, NASP, NDUFA8, NFE2, NFKB1, NFKBIZ, NIPBL, NKD1, NOTCH3, NSRP1, NT5C3A, ODC1, OR52N4, PCBD1, PCGF5, PDCD10, PGRMC1, PHC2, PJA2, PLAU, PMEPA1, PREP, PSMB9, QRFPR, RGS2, RIN3, RIPOR2, RMND1, RNF138, ROBO1, RPL35, RPL36AL, RRH, RRP1B, RUSC2, RUVBL1, SAMD4A, SCN8A, SDC2, SEH1L, SEMA4A, SEMA4C, SH3BP2, SHTN1, SINHCAF, SIX1, SLC19A1, SLC22A3, SLC25A27, SLC29A2, SLC2A1, SMARCA2, SNAP25, SNRPA1, SNX32, SON, SORL1, SPARCL1, ST6GAL1, STK26, STXBP2, SULF1, SVBP, SYK, TCF7L2, TDP1, TENM4, TFAP2C, TFCP2L1, TGFA, TGIF2, TKFC, TLK1, TM7SF2, TMEM123, TMEM35A, TNFSF10, TPP2, TRIM22, TRIM37, TRIM44, TRIM46, TSNAX, TSPAN15, TUBA4A, TUBB4A, TYMP, URM1, USP34, VIPR1, VIRMA, VRK2, WAS, WDR12, YIPF5, ZBED5, ZDHHC5, ZEB2, ZFP36, ZNF253, ZNF43, ZNF507, ZNF629

Column: ADVS-8-2101458-s006.xlsx-S_Table_8_1_TCGA-Unnamed_445
Caption: Supporting Table 8.1  Click here for additional data file
Genes (190): AATF, ABCB7, ABCC4, ABLIM1, ACE, ADAMTS3, ADAT2, ADM, ADRA2C, ALDH8A1, AMN1, ARL6, ARMH3, ASS1, AZIN1, B2M, B3GNT5, BBLN, BCAS3, BMP6, BTBD3, CACNB4, CALCOCO2, CALML4, CBR3, CBX3, CCNA1, CCNH, CD2, CD247, CD274, CD37, CDKN2C, CEACAM21, CEBPG, CENPV, CLCN3, COL11A2, COPA, CRLF3, CROT, CSMD3, CUX1, CWF19L1, CXADR, CXCL8, CYRIB, DDX39A, DEPP1, DLG3, DPYSL3, DSCC1, ECEL1, EIF3D, EIF4EBP1, ELL2, ELMO3, ELOVL3, EPHB1, FAM114A1, FBXO5, FBXW10, FBXW2, FERD3L, FGD1, FKBP1A, FOXM1, FRAT2, FZD7, G3BP1, GEMIN6, GGTA1, GIMAP8, GINS4, GLIS2, GMPS, GNPAT, GPR18, GRB10, H3C2, HDAC3, HIPK2, HIRIP3, HMGB1, HSD17B10, HTRA1, IFITM1, IL15, INTS7, INTS8, ITGA5, ITGA9, ITGB6, ITGB8, ITPK1, LGMN, LRPPRC, LSM4, LZTR1, M6PR, MAB21L1, MAGEB2, MCM5, MCRIP2, MDC1, MIS12, MSH6, MT1G, MTMR3, MX1, MYOD1, NDUFA5, NEO1, NUF2, OLFML2A, OLFML2B, OR52N5, PHF20, PI4K2A, PIP5K1C, PKD1, PLIN5, PPDPF, PROS1, PTGR1, PTH2, PTP4A3, PTPN5, PTPRJ, PUM3, QDPR, RAB11FIP1, RABEP1, RAP1GAP2, RBM17, RFC5, RGS20, SAMM50, SDF2L1, SEMA4D, SERINC5, SERPINB8, SHANK1, SHFL, SIN3A, SKIC8, SLC12A2, SLC9A9, SMIM3, SNX13, ST7, STK39, STXBP6, SZRD1, TANGO2, TBC1D8, TERF1, TFCP2L1, TGFBR2, TIAL1, TIMMDC1, TMTC2, TNFSF9, TPPP3, TPSB2, TRA2B, TRAPPC8, TRIM28, TRIM32, TRIM8, TTLL6, TUBB3, TUBB6, TXNRD1, UBE2T, USH1G, USP14, VIL1, WBP1L, WDFY4, XPO1, YES1, ZBTB18, ZBTB44, ZCCHC10, ZNF593, ZNF641, ZNF684, ZNF691, ZNF879

Column: ADVS-8-2101458-s006.xlsx-S_Table_8_1_TCGA-Unnamed_446
Caption: Supporting Table 8.1  Click here for additional data file
Genes (188): ABCA2, ADAM17, ADGRL2, AFDN, ANAPC5, APP, ART3, ASB5, ATP1B3, ATP8B1, BCL2L1, BFAR, BMP7, BRCA2, C1orf174, C5orf15, C6orf132, CBX7, CCNE1, CCNL2, CD46, CD74, CD83, CDCA5, CDON, CDR2, CENPP, CHST2, CTSF, CWC22, CXCL13, CXCR1, CYTIP, DACH1, DCTPP1, DDX17, DHRS1, DR1, DUT, DYNLRB1, DZIP1, EID1, EIF3M, EIF4H, EMP2, EPB41L4A, ERICH1, ERMP1, ESF1, EVI5, FAM114A1, FAM184A, FAM76B, FASTKD2, FBXL3, FBXW11, FRMD8, FUT4, GABRB3, GPR68, GRIN2A, GTF2H1, HLTF, HNRNPA1, HOXC12, HSPA2, IKBIP, IKBKB, ILDR2, INKA2, INPP4A, IRF8, ITGAV, JAM3, JOSD2, JUN, KAT6B, KCNQ1, KIAA1614, KIF20A, KPNA2, KRT17, LMAN1, LPIN1, LRPPRC, LRRC4C, MAPK8IP1, MCOLN3, MDFI, MMP3, MPC2, MPRIP, MR1, MTFR2, MUC5B, MX2, MYB, MYCT1, N4BP2L2, NAA60, NATD1, NAV3, NCBP1, NCBP2, NDUFB5, NECTIN3, NOL4L, NOP53, NQO2, NSDHL, NUSAP1, OCRL, OR52N2, PAM, PCBP2, PCDH19, PCP4, PDS5A, PDZRN3, PELP1, PLA1A, PLPP2, PPP1R14C, PPP4R3B, PRICKLE1, PRIMA1, PROS1, PRR22, PSMB10, PTGDR, PTGFRN, RAB11A, RAB9A, RBKS, RBM26, RCN3, RELB, RHBDD1, RIOK2, RMND5B, RPN1, RRM2, RUNDC1, SCFD1, SCYL3, SEMA4F, SH3YL1, SHCBP1, SLC6A6, SLC8B1, SLIT3, SMAD1, SNAPC1, SNX13, STK17B, STK31, SULT2B1, SUMO1, SYNDIG1L, SYNJ1, SYNPO, TBCA, TCAIM, TECR, TESPA1, TIAM2, TINF2, TMEM150A, TMEM47, TMEM59L, TRIAP1, TRIB1, TRIM47, TRNAU1AP, TRPC5, TSPAN4, TTC4, USP48, VASH1, VLDLR, XYLT2, YWHAB, YWHAZ, ZBTB24, ZNF148, ZNF319, ZNF544, ZNF746

Column: ADVS-8-2101458-s006.xlsx-S_Table_8_1_TCGA-Unnamed_447
Caption: Supporting Table 8.1  Click here for additional data file
Genes (182): AASDHPPT, ABCB1, ACAA1, ADAM19, ADRB2, AGTR1, AKAP1, ALDH1A1, ANO9, AOC3, ARFGEF1, ARPC5, ATP5MC3, BBS9, BEND6, BHLHE41, BICD2, BMP8A, BNIP5, C5orf34, CACNA2D1, CAPN2, CAPZB, CBX2, CCDC86, CDC42EP4, CEBPG, CIP2A, CKAP5, CNN3, CNOT12, CNTN1, COLGALT1, CORO2A, CRYGS, CSGALNACT1, CXCR2, CYB5R3, DGUOK, DIMT1, DLD, DNAJB12, DNAJC8, DNMT3A, DNMT3L, DUSP16, EBI3, ECSIT, ELF3, ELOVL2, EPAS1, EPB41L3, EPCAM, EPOR, ERRFI1, ETS1, FAM120A, FAM174A, FCRLA, FNBP1L, FOLH1, FTH1, FZD7, GAPVD1, GKAP1, GLG1, GLI3, GOLIM4, GPX8, GSC, GSTA2, H2AC6, HCCS, HECTD1, HEMK1, HINT1, HLTF, HMGN2, HSD17B7, ICAM2, IDI1, IFIH1, INSRR, ITGA7, JAK1, KCNJ6, KCNQ1, KDM6A, KIAA1217, KIF2B, KIFC1, KRT31, LIMCH1, LITAF, LRRFIP1, LYRM9, MB21D2, MFSD11, MMP7, MSC, MSRB2, MVP, MYD88, NACA, NANOG, NCAPG, NCMAP, NECTIN2, NEDD4, NHLRC1, NMT2, NNMT, NPC2, NRP2, NUMA1, OR52E6, P2RX1, P4HA2, PABPC1, PACSIN3, PCNX1, PFKP, PI4K2B, PMEPA1, PODN, POFUT4, PPL, PSEN2, PTPRA, PUM3, RAB11B, RACK1, RASSF4, RBPJ, RLBP1, SEC24A, SEC61B, SEMA4G, SENP3, SETD4, SFPQ, SFTPD, SLC12A2, SLC12A4, SLC24A3, SLC25A36, SLC35A5, SLC35B4, SLC40A1, SLC48A1, SLFN5, SNTB2, SPEF2, SPTAN1, SSR1, STMN2, SUPT6H, SYNCRIP, SYNJ2, TC2N, TCTN3, TIMM23, TK1, TLCD1, TLR4, TMEM123, TMEM150A, TMEM70, TNFSF9, TOLLIP, TRH, TRIM16, UBA52, UGP2, VCAM1, VCPKMT, WT1, YIF1B, YWHAZ, ZBED2, ZC3H11D, ZNF418

Column: ADVS-8-2101458-s006.xlsx-S_Table_8_1_TCGA-Unnamed_448
Caption: Supporting Table 8.1  Click here for additional data file
Genes (184): ABCC5, ABCG1, ACCS, ACTG1, ADAMTS6, ADRB3, ALDH3A1, ALOX15, AMOTL1, API5, APOF, ARHGAP25, ARHGEF38, ARMC6, ASAP3, ATF1, ATP12A, BCHE, BGN, BLOC1S2, BMP8B, BZW1, CALR, CC2D2B, CD1C, CD302, CDC42BPA, CDH18, CEP170, CHST7, CISD2, CKMT1B, COX6B1, CSNK1G1, CSNK2A2, CST5, CXCL10, CYB5B, DAPP1, DCTN6, DLG5, DMC1, DNAJB4, DNAJC1, DPF2, DRC2, DTX4, DYRK1A, E2F6, ECPAS, EGLN3, EME1, ENDOU, EPHA5, ERO1A, ETF1, FAM162A, FER, FLNC, FLOT1, FUOM, FZD1, GEM, GLA, GMFG, GMPR, GNA11, GNA13, GPR162, GPR3, GRK5, GSTO1, GTPBP10, HAPLN4, HEATR6, HLA-DQA1, HOXA6, IFIH1, IFITM2, IL1R1, INPP1, INSIG2, IST1, ITM2A, KAT2B, KDM1A, KIAA0040, KLHL24, KLK10, KLK7, LAMTOR3, LHX5, LIN52, LOC647264, MCAM, MOV10, MRPS30, MS4A6A, MSN, MTIF2, N4BP2L2, NAA15, NFU1, NOTCH1, NT5M, NUDT19, NXT1, OR52E8, ORAI1, OSMR, PARD6B, PCK2, PCNX3, PCTP, PDK4, PGRMC1, PLA2G4A, PLTP, PMAIP1, PMS2, POR, PPFIBP2, PRDM4, PRDX2, QTMAN, RAB11FIP4, RABGGTA, RAP1GDS1, RAPGEF3, RBBP7, RBL2, RBM3, RBM41, RBM47, RELN, RFX1, RNASEH1, SAP30, SEMA5A, SHF, SKIC3, SLC25A10, SLC27A2, SLC29A2, SLC4A8, SLC60A1, SLC9A1, SMAD7, SMU1, SNCB, SP140, SPHK1, SRSF11, STC1, STK11IP, STK17A, SYNPO2, TACC1, TARBP2, TCEAL4, TEAD1, TGS1, THOP1, TIMM50, TMBIM1, TNFRSF1B, TNIK, TNNT1, TRIM17, TRPM5, TSC22D2, TSPAN2, USP46, USP47, VCP, VDR, VPS25, VTN, WWTR1, XPO7, ZAP70, ZEB1, ZNF165, ZNF704

Column: ADVS-8-2101458-s006.xlsx-S_Table_8_1_TCGA-Unnamed_449
Caption: Supporting Table 8.1  Click here for additional data file
Genes (181): ABCC2, ABR, ACADM, ACOX3, AGGF1, AICDA, AKR1A1, ALDH6A1, ATP12A, ATP5ME, ATP5PF, BAD, BEND4, BEX1, BRINP2, BROX, CAD, CAPG, CAPN15, CCDC106, CCNA1, CD164, CDCA3, CDR2L, CDS2, CITED2, CLCN5, CLEC1B, CLRN1, CLTC, CNTN2, COLQ, COMMD8, COPS5, CTSV, CXCL9, CYP4A11, DBF4, DDX1, DGKA, DHH, DIXDC1, DSCAM, DUS1L, ELAVL2, ELF3, EPN3, ERAP2, EXOSC6, FAM163A, FANCG, FBN1, FCGR3B, FEM1B, FHL3, FKBP4, GCNA, GLCCI1, GLIPR1, GMDS, GNG2, GOLGA4, GPX4, GRIK3, GTF2E2, H2AC12, H2AC17, HHATL, HMGB2, HOXA7, ICAM3, IFITM2, IGF2BP3, IMPDH1, INSL3, INTS8, IRS1, JTB, KIRREL1, KLF1, LCA5, LCN2, LMAN1L, MAN1C1, MAP1LC3B, MAPK10, MAPRE2, MARCKS, MED22, MGAT5B, MICALL2, MID1IP1, MMACHC, MMP7, MMP9, MUC13, MYH1, MYH10, NCAM1, NEURL1, NEUROD1, NFIB, NIPSNAP1, NPY5R, NSD2, NXT1, ODF2, OR52E4, PATZ1, PCGF5, PCTP, PCYT1A, PDE7B, PIGT, PIK3R3, PIM2, PKIB, PMM1, PPIP5K2, PPP3CA, PRKAA1, PSMA5, PSMB7, PWWP2B, RAB3GAP2, RAI2, RAPGEF1, RFNG, RHNO1, RHOD, RLN2, RMI1, RPL17, RRAGD, SDK1, SEMA5B, SERPINE2, SGPL1, SIK1, SIM2, SLC25A10, SLC45A3, SNRPB2, SNU13, SOWAHC, SPANXB1, ST3GAL6, STAC3, STMN3, STX16, TAF5, TAF9, TAOK1, TAPBP, TARS1, TCF3, TMEM51, TNFAIP6, TRAF5, TRIM29, TRIM52, TRUB1, TTC9C, TUBA1A, UQCRC2, USP18, VCL, VIM, WDR83OS, WDR87, WT1, YPEL4, ZBTB16, ZC3H13, ZCCHC9, ZDHHC21, ZFAND6, ZFP1, ZNF317, ZNF565, ZNF839
